Paper: PMC11437678 (part 1 of 2)
Gene lists read by software from the paper's tables and supplementary files (Rummagene). Names were converted to human gene symbols, whatever the organism studied; row order is not kept.

Column: iovs-65-11-43_s004.xlsx-Sheet1-Table_S3_Gene_lists_used_for_gene_scoring_analysis_Related_to_Methods
Genes (565): DMP1, LAMB3, COLQ, ADAMTS19, TGFB1I1, FMOD, DGCR6, ADAMTS14, THBS3, FGF10, LAMA5, CRISP3, PODNL1, F3, COL6A2, CST3, F13A1, GPC2, COLEC12, OPTC, SEMA7A, IHH, APOC3, MMP23B, AMELY, CBLN4, HNRNPM, KNG1, SPON1, SERPINE2, LRRTM3, FGB, NDNF, RARRES2, MFAP2, ECM2, TPSB2, LAMA4, WNT2, LRRC32, AHSG, DMBT1, LTBP1, COMP, BGN, ABI3BP, VWC2, CTSS, WNT5B, GFOD2, TGM2, A2M, HMCN1, ZAN, TIMP3, COL20A1, CTSF, EMILIN3, SERPINC1, HSPG2, LOX, ANGPT2, S100A8, ADAMTS1, TRIL, TPSAB1, CTSD, GDF10, MXRA5, ADAMTSL2, IMPG1, P3H2, LAMC1, PTPRZ1, MMP13, FLRT2, LOXL1, MMRN2, COL5A3, MMP19, COL5A1, EMILIN1, NID1, NTNG2, DST, COL21A1, MDK, ADAMTSL5, IL7, FBN3, CBLN1, LAMA3, FBLN5, COL8A1, MEPE, COL9A1, LRRN1, ADAMTS10, CCN1, NCAM1, ICAM1, TFPI2, SRPX2, TIMP1, FBLN2, FBN2, TINAG, SERAC1, TGM4, CSTB, COL6A3, CTSH, DAG1, SERPINB8, ERBIN, CRELD1, FGA, APOA1, PCSK6, COL11A1, THBS4, ADIPOQ, CPN2, KERA, PRG2, AGT, MMP10, MUC5B, SEMA3B, COL10A1, NCAN, ANGPTL5, CD180, RTN4RL2, GPC5, ADAMTS9, ORM2, LUM, MST1, NTN1, COL4A6, SFRP2, FCN1, ADAMTS8, SMOC2, LINGO2, PRSS2, COL6A6, THSD4, SERPINA3, LINGO4, SERPINF1, FREM2, PF4, SDC2, ACAN, MMP20, LAMB2, COCH, ORM1, ANXA11, USH2A, SERPINB1, SOD3, F2, MMP8, SERPINF2, ACHE, CHAD, BCAM, MATN1, SLPI, WNT11, NID2, FN1, CTHRC1, OGN, SBSPON, AMTN, RBP3, GP1BA, COL23A1, TNR, NTN3, COL6A5, NAV2, ANXA1, COL4A3, NPPA, LRIG1, ATRNL1, HSP90B1, S100A9, ANXA5, COL12A1, ZG16, AGRN, MMP1, EGFL7, HTRA1, LTBP4, CCDC80, LAMB4, WNT8A, CLEC14A, ADAMTS2, MMP17, CCN6, ADAMTS20, COL6A1, COL27A1, PCOLCE, ITIH1, TNC, MMRN1, COL8A2, COL5A2, NYX, LRRC3B, LAMC3, PRELP, ECM1, CASK, EGFL6, ADAMTS3, THBS1, FGF1, HAPLN4, COL14A1, LRIG3, COL16A1, TNXB, COL1A2, LAMB1, ADAM11, COL19A1, PTN, SPARCL1, ITIH2, NPNT, C1QC, HPX, PLOD3, PLG, A1BG, L1CAM, DLG1, AEBP1, LRRC24, PDGFB, DEFA1B, FIBCD1, ANGPTL7, SERPING1, LRRN3, ADAMTS17, SERPINB9, COL26A1, LAMC2, HPSE, CILP, SHH, ELFN2, EYS, FGF9, SFRP1, COL13A1, MFAP1, C1QA, SPOCK2, MATN2, TIMP4, F9, S100A6, ADAMDEC1, MMP24, CDON, PAPLN, ATRN, GPLD1, APCS, SERPINH1, S100A10, EMID1, PODN, WNT4, GPC3, WNT5A, COL15A1, ANGPT1, ADAMTS4, ANXA8, VASN, ANXA2, MATN3, RELN, TGFB1, COL9A3, ADAMTS6, LINGO1, PKM, ADAM19, FGFBP3, CMA1, MMP2, LMAN1, LEFTY2, MMP14, GPC4, F12, BCAN, LTBP2, KAZALD1, FBN1, SOST, PRG3, TECTB, COL4A4, DSPP, ANGPTL6, SULF1, OC90, COL18A1, MMP11, COL22A1, COL3A1, FLRT3, SPARC, IGFALS, MMP9, TIMP2, TGFB2, NTNG1, EMILIN2, ADAMTSL1, PTX3, LRRC3C, CHI3L1, LAMA2, LTBP3, HRG, HAPLN2, TGFB3, ITIH4, COL7A1, MMP25, TNN, CD151, NDP, HDGF, RTN4RL1, PHOSPHO1, ZP2, MEGF9, MUC2, CTSB, AMELX, MARCOL, MFGE8, PXDN, CSPG4, LGALS1, IMPG2, VCAN, MFAP4, EFEMP1, F7, FGL2, TGFBR3, ANGPTL1, HRNR, CD248, WNT6, MGP, NTN5, DPT, CCN2, THBS2, LMAN1L, FLG, LRRC17, TNFRSF11B, CLU, ANOS1, AZGP1, CLEC3B, CLC, COL2A1, EFNA5, OTOG, VWF, CCBE1, OMD, ITIH5, FGL1, CDH13, OTOL1, HMCN2, LGALS3BP, PLSCR1, MXRA7, CFP, VIT, SRPX, C1QB, CXCL12, MUC17, TLR3, ADAMTS7, RTBDN, GPC6, ANGPTL4, ANG, MMP26, SERPINB12, MUC5AC, CRISPLD2, COL25A1, BMP7, ELN, LRRTM4, LGALS3, COL9A2, DEFA1, CHADL, ASPN, WNT7A, ANXA4, CTSL, ZP1, ADAMTS18, APOH, CCN3, ANXA6, WNT3, ENAM, ADAMTS15, AMBP, GH1, LINGO3, SCARA3, ADAMTS16, BMPER, SSC5D, ELFN1, MMP15, GDF15, COL11A2, ANGPTL2, GPC1, MMP28, MYOC, CCN4, LGALS4, VWA1, LRRN2, SERPINE1, MMP16, APLP1, GREM1, FREM1, COL24A1, SPP2, S100A7, COL28A1, VTN, ELANE, FREM3, SMOC1, ADAMTS5, FRAS1, LRRTM1, DCN, LAD1, VEGFA, S100A4, LRRC15, ANGPTL3, SNORC, FLRT1, ADAMTS13, MUC4, ADAMTS12, COL4A2, ANGPT4, ENTPD2, VWA2, COL1A1, ANXA7, COL4A1, SERPINA5, GLG1, IGFBP7, NTN4, MMP21, CCN5, APOA4, P3H1, PSAP, TMEFF2, MMP7, CDH2, CTSC, ITGA6, COL4A5, IFNA2, FCN2, EDIL3, ZP3, PZP, INHBE, OTOGL, CALR, TMEFF1, ALPL, ADAMTSL3, MMP12, EPYC, MMP3, HAPLN3, MUC6, LOXL2, MFAP5, HPSE2, SERPINA1, C17orf58, HAPLN1, TECTA, EGFLAM, SDC3, APOE, FCN3, ADAMTSL4, FGG, WNT2B, EFEMP2, MATN4, FCGBP, RELL2, LGALS9, FBLN1, TFIP11, MMP27, LRIG2, PRSS1, LAMA1, CTSZ, TGFBI, CTSG, PI3, OLFML2A, UCMA, POMZP3, KRT1, HSD17B12, CPA3, SERPINB6, SPON2, PRG4, MBL2, COL17A1, TINAGL1, PRTN3, POSTN, FGFR2

Column: iovs-65-11-43_s004.xlsx-Sheet1-Unnamed_1
Genes (604): FHIT, RPS6KB1, DAPK3, TP53BP2, BIK, HSPA1B, CD28, TFPT, PPIA, CASP8AP2, CIB1, KDM1A, EIF2AK3, ACVR1B, IFNG, PHIP, DYRK2, MSX1, MADD, FCGR2B, BTK, G0S2, PTGIS, CRIP1, BCL2L1, TMBIM6, BAX, STK25, DAPK1, BCL10, PIH1D1, RTKN2, RBCK1, SYVN1, BCL2, PTPN1, EDA2R, RELA, UBB, BRCA1, FBXO7, PARP1, IFI27L1, FAM162A, UMOD, SCRT2, PDIA3, NFE2L2, BBC3, VHL, TNFRSF10C, RNF186, PINK1, ARMC10, FGA, DAB2IP, SLC25A4, ZDHHC3, CEBPB, WNT5A, PIK3CB, CTSL, JMY, MUC1, PDX1, CTH, CD5, HRAS, MYC, TXNDC12, PLAGL2, CTSH, RHOT2, IL7, INHBB, SLC25A31, IGF1, DEDD2, NFATC4, HIC1, PPIF, TIMP3, PPP1R15A, PRKDC, DPF2, ARL6IP5, IFI27L2, ZSWIM2, BCL2L12, XBP1, HERPUD1, BAK1, CYP1B1, ERN2, PELI3, PRODH, CTSV, CRADD, URI1, BCL2L10, LRRK2, CD38, QARS1, SNAI1, THBS1, CXCL12, TMEM102, FGB, PEA15, IKBKE, PYCR1, TNFAIP3, POU4F1, COA8, SIAH1, EYA3, EIF5A, LGALS12, SIVA1, ERCC6, S100A8, SERINC3, CTNNA1, EYA2, MAPK8IP2, USP15, IL4, FEM1B, AIFM1, PDK1, DBH, AVP, TPD52L1, STK3, DIABLO, CUL2, BAG5, TP63, EYA4, NOS3, RRM2B, FAIM2, RRN3, TRADD, LMNA, NFKBIZ, CYLD, IVNS1ABP, BMF, STYXL1, P2RX4, CD3E, PSMD10, UNC5B, DEDD, HYAL2, PRDX2, AEN, RACK1, AGT, FGFR3, TRAF1, BCL3, SORT1, RAD9A, PLEKHF1, DNAJA1, INHBA, TRAF2, MLLT11, BCL2A1, BCL2L14, IL1A, PTH, PARL, PAK5, GATA4, PAWR, SLC25A5, ERCC2, RAF1, ATP5IF1, SNW1, WNT1, FLCN, JAK2, BIRC6, RPS3, NDUFS3, FIGNL1, GSDME, PML, RET, IL6R, CUL3, MCL1, ARHGEF2, FNIP2, GCLM, BEX3, EEF1E1, GFRAL, TM2D1, EPO, RIPK3, PMAIP1, RPL26, VDAC2, DAPL1, FXN, DIDO1, ASAH2, GNAI2, ITGAV, GABARAP, PDCD5, TMBIM1, DDIT4, NCK1, SHISA5, BCL2L2, IL33, PCGF2, BECN1, MEIS3, PSME3, MIF, PIK3R1, TNFRSF25, TMEM117, WWOX, MFF, GHITM, STK24, BRCA2, PTGS2, PDPK1, MAZ, ATF3, NGFR, SCG2, RFFL, TMEM238L, CHCHD10, CDKN2D, IL1B, HIF1A, TNFRSF12A, PDE3A, TERT, AATF, IER3, MPV17L, IFI27, PRKCA, MELK, TRAP1, SOD2, SEPTIN4, TAF9, PLSCR3, MAGEA3, SCN2A, NR4A2, MAPK8IP1, PRELID1, CTSK, TNF, SELENOK, SST, PARK7, CHEK2, SFRP1, NF1, NRP1, P2RX7, FADD, SERPINE1, CD70, PRKN, SRPX, RB1CC1, PARP2, DDX5, PPP2R1A, SNAI2, CHAC1, TIMM50, IFI6, NANOS3, TLR3, RHOT1, POU4F2, TRIAP1, NKX3-1, BOK, TMEM109, DAPK2, SRC, FGFR1, DNAJC10, CTNNB1, ATM, PPM1F, CD44, HIP1, UBE4B, ERP29, ACAA2, AKT1, CX3CR1, GRINA, GGCT, HTT, TMEM161A, PYCARD, NOG, PHLDA3, CASP4, USP47, CIDEB, PF4, BAD, ING5, E2F2, ERBB3, ATP2A3, CTSC, ATAD5, DEPTOR, SFPQ, CASP6, FZD1, BNIP3, TRIM32, SH3RF1, KRT18, GATA1, NACC2, WFS1, HMOX1, CTSS, KITLG, CD27, NBN, RTL10, ZNF385B, APAF1, LCK, PPP1R13B, PDK2, METTL21C, RPS7, FAIM, SOD1, HYOU1, SLC35F6, INCA1, PPP1CA, CUL4A, BCLAF1, TGFB1, GSTP1, VNN1, SMAD3, TIFAB, SPI1, SPN, MAPK9, CUL5, EYA1, EP300, ERN1, CAV1, HIP1R, BDNF, GZMB, TAF9B, MAP2K4, PTPMT1, ZNF385A, BRSK2, PPP2R1B, YAP1, AGTR2, TLR4, SIRT1, CDIP1, PIDD1, ATF2, TNFRSF1A, BID, FGF10, NOC2L, LGALS3, ITPRIP, ERO1A, LTBR, TCF7L2, FBH1, RNF183, ADCY10, ELL3, NDUFA13, BAG6, KRT8, FAS, TRAF7, FASLG, RB1, POLB, STX4, EPHA2, TOPORS, S100A9, TGFBR1, TLR6, TP53, STRADB, OPA1, CREB3L1, CLU, TNFRSF1B, TP73, SLFN12, ACVR1, GPER1, TNFSF10, GPX1, BCAP31, NHERF1, ZMYND11, MSH6, MAP3K5, FAF1, SGK3, ZNF205, USP28, MKNK2, PTTG1IP, RRP8, IL19, PDCD10, BMP5, PSEN1, HNRNPK, HIPK1, GSK3A, BMI1, DAXX, SGPL1, HELLS, NME5, C8orf44-SGK3, ICAM1, TNFRSF10B, MMP9, HGF, LTB, HRK, WNT4, FYN, FSTL1, HINT1, CD74, NUPR1, QRICH1, KCNQ3, HSPB1, SENP1, MAPK7, ITGA6, MARCHF7, ITPR1, AR, YBX3, BDKRB2, FIS1, SKIL, SP100, BAG3, TMEM14A, IFNB1, NOX1, SELENOS, MOAP1, TGFB2, HMGB2, HIPK2, CASP3, PLAUR, PAK2, CTTN, FASTK, TPT1, CCAR2, CASP9, SGPP1, ING2, ENO1, TRIB3, CREB3, INS, P4HB, PTPN2, PIAS4, CASP8, SHH, PTEN, ZNF622, DAP3, SSTR3, ITM2C, BNIP3L, CX3CL1, HDAC1, SFN, CASP10, MAPK8, SIAH2, COL2A1, PDCD6, TNFSF12, GDNF, DDX3X, BLOC1S2, RPL11, ABL1, ATF4, MDM2, MLH1, DAP, SFRP2, IL20RA, ANXA6, WNT16, ZC3HC1, HTRA2, TICAM1, MAL, GCLC, CSNK2A2, CYCS, NONO, RNF34, CSF2, DDIAS, MSH2, FBXW7, TREM2, ACKR3, TMC8, MYBBP1A, RPS27L, FZD9, NGF, DNM1L, PRKRA, HSPA1A, IFI16, IL12A, ADORA1, DDX47, CFLAR, MAP2K5, ADORA2A, ATP2A1, GSKIP, CUL1, CDKN1A, TRIM39, BMP4, DDIT3, TNFRSF10A, PRKCD, MUL1, FGG, MAEL, MNT, NCK2, BCL2L11, CD24, PERP, SGMS1, PTPRC, CASP2, CAAP1, IL2, NOL3, SLC25A6, UBQLN1, STK11, BMPR1B, GSK3B, CSNK2A1, RNF41, RIPK1, NMT1, E2F1, IL10, MAGED1, PPARD, DELE1, STK4

Column: iovs-65-11-43_s004.xlsx-Sheet1-Unnamed_2
Genes (761): OSTN, URI1, BRIP1, PMEPA1, BCL2, WT1, PRKACA, TRERF1, DEFA1, NCOA1, EPHA8, OR51E2, DHH, GRB2, TH, ENPP1, DNAJA1, XBP1, ZBED3, OTOP1, NQO1, BRCA1, FGF21, EIF2B2, HMGCS2, INSRR, GCGR, SLC9A1, ESRRA, BCAR3, CITED1, AVPR1A, FGF23, BMP4, ZFP36L1, OCSTAMP, TGFB3, NFE2L2, NR3C1, SP7, TGFBR3, REG3G, PCSK9, YY1, NOTCH1, RBBP5, GTF2H1, TEK, ESR1, GSTM3, PIK3R1, SH2B2, ATP1A1, SCGB1A1, DAB2, SGK1, NR4A2, METTL21C, CRHR1, TFAP4, IGFBP2, AKAP8, RNF14, OTC, SOX10, REN, SCN11A, UPRT, CCKAR, MT3, SLC26A5, TGFB2, IGFBP5, PCK2, RAB8A, OGT, SPP1, IL1RN, MGARP, BCL2L11, FBXO32, PIK3R3, CSRP3, PCNA, SLC34A2, DDX54, SP1, GCG, PIK3R2, IGF1R, DAXX, TSHB, IRS4, NDEL1, CDKN1B, ZNF106, CAT, RAB13, TRIB3, ADAM9, PTGDS, MEF2C, STAT5B, ARID5A, USP8, MYO5A, APPL2, ATP5F1A, TNF, RARB, CRY1, CDC6, EGR2, PTPRA, BSG, CYP7B1, SRF, NOS3, FAM107A, PTGFR, CAV1, UBE3A, PAPPA, NKX2-2, SOX30, INSIG1, GPR21, POMC, PTPN1, SRC, FOS, PTGES3, PTPN2, CFLAR, NKX3-1, PTAFR, CRHR2, PAX6, IGFBP7, PXN, TRIM24, GJB2, NPAS4, COL1A1, PFKFB1, GHRL, STXBP4, PGR, RB1, NCOA2, GLP2R, ABCA3, MME, JAK1, PPARG, LATS1, GCNT1, ADRA1A, GSK3A, PKM, ADCY8, SST, FOSL1, PKLR, CRHBP, AKT2, KCNJ8, RHOXF1, MTOR, CAD, TWIST2, MAPK14, KAT2B, CCL21, PRLR, RDX, EIF2B3, LHB, PNPT1, AR, FOSB, ZDHHC7, ISL1, SSTR4, STAT4, MAPK3, CTSK, NR2C1, STAT6, AGTRAP, BAIAP2, DENND4C, GLP1R, ACAT1, SLC34A1, GNAI1, TFPI, PHB2, PTGS2, STK39, VAMP2, SRSF4, KIT, INSIG2, PLA2G1B, ALAD, GPR173, NUDC, CYP11B2, GATA6, CGB3, IL22, DSG2, RAB31, FOXC2, RARG, MTCL2, GH1, EDN1, BCKDHB, EIF4E, PTGER2, HADH, PPP1R9B, TNFSF4, UGCG, CRY2, ARID1B, SLC2A8, SIRT1, CTSH, EIF2B5, CASP9, HRAS, IDH1, WNT7A, STAT2, IGFBP1, CYP11A1, BRAF, BBS4, RAMP2, HSP90AA1, PADI2, SLC30A10, CXCL12, VPS54, ROCK1, ACSBG1, SORT1, CELA2A, TRIM25, NR4A3, UBE2L3, EPRS1, ASH2L, GHR, GSK3B, TAT, CSH2, AGRP, PAX8, AVPR2, BMP6, GPT, LRP5, EPM2AIP1, CD24, AHCYL1, PLPP1, PGRMC2, MSI1, JAK3, MC4R, POR, APOA2, PPARGC1B, ESRRB, EFNA5, ZBTB7B, PPARD, GABRB1, ACSL1, HDAC9, SSTR3, SAFB, AGTR1, RBFOX2, BTG2, AKR1C1, UCP1, RXFP2, MAP3K7, EEF2K, TADA3, ACOD1, EIF4EBP2, RAB10, HSD3B1, SGCB, SLC27A4, PIK3CA, INHBA, SCAP, PTK2, INPP5K, UBR5, PNPLA3, NR1H2, SCNN1G, TNFSF10, ABCC8, SFRP4, SELENOS, STAT1, PDPK1, EDNRB, ABCB11, EREG, TRPV1, TFF1, PDCD4, PCK1, CYP11B1, ADIPOR2, UCP2, TSC1, MAS1L, SLC2A4, TYK2, USF1, LRP2, ABHD2, PDCD7, JAK2, NCOA5, SFR1, RXRA, ROBO2, ZMIZ1, LPIN2, ATP1A3, TSPO, SOS2, MMP14, PCSK1, MEAK7, SOST, P2RY6, PHEX, SREBF1, ANXA1, TRIM63, EGR1, RANGAP1, BBS2, GAB1, DDX5, POU4F2, LOX, LATS2, UGT1A1, OXTR, KDM3A, NOS1, SSTR2, THRB, DNAI1, HSD3B2, SLC27A1, GAL, ARSB, ZNF764, TAF7, SLC10A1, TNFRSF11A, FECH, AGL, GHRHR, ZNF366, ADCY6, WNT10B, YAP1, CYP1B1, STK11, GCLC, NONO, STC2, TRPV4, TSHR, CEACAM1, TNC, GH2, MSTN, NSMF, CYC1, PRKDC, REG3A, TNFRSF11B, AXIN2, SLC24A4, CALR, GOT1, PTK2B, QRFPR, VGF, TMF1, TRARG1, ACTN2, ARPC1B, CYFIP1, DHCR24, SCNN1A, HOXA11, EIF2B4, ITGA2, TLR2, MKKS, HNRNPU, FBN1, RXFP1, YWHAG, ITGB3, DTYMK, CPEB1, ASIP, BRD8, RPS6KB1, FKBP4, TRH, BCAR1, UCN3, APPL1, CSN1S1, CSK, BGLAP, ADM, GRIA1, CTSS, SLC12A3, INSR, SLC22A12, AREG, ANGPTL3, TGFB1, NR2E1, CCNA2, KHK, IRS1, BMI1, REG1A, STEAP2, AP3S1, PID1, FBP1, UCN2, LPIN3, ADTRP, LRP6, GCK, SLC2A1, HDAC6, RHOA, UCP3, SMARCC1, IL6, GNG2, ANXA3, FGB, CCND1, STAT5A, PRKAA1, INPPL1, EDNRA, SRSF6, CTNNA1, HSD11B2, CTSB, MAP1B, SOCS2, RXRB, PRKAA2, REG1B, STAT3, KL, CYBB, SORBS1, DDR2, ATP1A2, PIK3C2A, ME1, RHOQ, RWDD1, RARRES2, HCLS1, REST, PELP1, CAMK2A, GPR83, SESN2, MMP19, NR5A1, TIMP3, ALPL, ANG, NR1D1, ESR2, CRK, GPR22, NR3C2, FLT3, HADHA, SOS1, LTA4H, SCNN1B, CDKN1A, PRKCI, RAN, IGF2, NEFL, NR5A2, CASP3, DDX17, MMS19, CPS1, GRB14, TXNIP, F7, NCOA4, CSNK2B, GLB1, HSPA8, KCNQ1, CALCOCO1, SLC39A14, SMYD3, GPR150, SERPINF1, SFRP1, TACR1, TRIP4, SLIT2, NKX6-1, PTGDR, CREB1, TBC1D4, NEDD4, EP300, STXBP3, RBM14, ACACA, GATA3, HTR1B, HMGB2, ABCA2, CPN1, CAPN10, COL3A1, P2RY4, LONP1, ASS1, GPI, CSHL1, YWHAH, NR2E3, EIF6, PRKCE, ROCK2, CACNA1H, PTPRU, KLF15, MAOB, MYOD1, INHBB, KMT2D, TIMP4, CCL19, BCAS3, PDE3A, TCF12, NOS2, EIF2B1, KRT19, FER, MT-ND3, ITGA3, MED1, DEFA3, PAQR8, CITED2, CGA, FFAR4, GNB1, GCLM, GRB10, SMAD6, GPT2, TIMP1, AKT1, LYN, AKR1C4, SYAP1, ACVR1C, WNT1, HPN, MDM2, GPLD1, NPC1, WBP2, TRIM16, GNRHR, RAMP3, NKX2-1, MAS1, TXN2, SERPINB9, IDE, NCOA6, LMO2, DDIT4, LEP, NPFFR1, PLCB1, PTH, RELA, BMP7, UMODL1, CALCR, RARA, TIMP2, SPINK1, CLDN1, CLDN4, PTGER4, SHC1, MAX, GBA1, SRA1, C2, AGTR2, CPEB2, WDTC1, BCHE, PRKAR1A, DSG1, ARID1A, PHIP, SRD5A2, HSPA1A, SESN3, THBS1, SRD5A1, MAPK1, CRLS1, LPIN1, SHOC2, AANAT, HSPA1B, FOXO4, LCN8, FHL2, TOMM70, NCOA3, FOXO1, RPL27, NFKB1, RXRG, PHB1, NR1D2, CDO1, SSTR5, CTSL, ADIPOR1, RAP1GDS1, RETN, HSF1, SLC25A33, INS, IRS2, NPFFR2, CITED4, LHCGR, SCGB2A2, PDE3B, SLC5A5, PAQR7, ADIPOQ, HCRTR2, PRLH, CSH1, PTPN11, RBBP7, PPARA, EPO, ZFP36L2, MMP2, RERG, ACR, ACE, GHSR, AIFM1, GPER1, ESRRG, NR1H3, SCNN1D, HCRTR1, GAS2L1, NR4A1, AVPR1B, PARP1, CST11, ACTA1, KLF9, PDK4, AKR1C3, C2CD5, THRA, RPE65, CD38, UCN, AQP1, CYP27B1, IL10, HDAC5, PDX1, CAV2, PRKCZ, AKR1C2, EGLN2, GNRH1, ZFP36, WNT7B, CAB39, PDK2, OPRK1, GPX1, TYMS, GALP, DAG1, RAF1, SDC1, FSHR, KBTBD2, VPS13C, SSTR1, SLIT3, ADRA2A, GATA1, FIBIN, RAMP1, CA2, HES1, PRKCD, LEPR, STC1, CHUK, A2M, NPR2, SCGB2A1, CCR7, GIP

Column: iovs-65-11-43_s004.xlsx-Sheet1-Unnamed_3
Genes (244): ZBED2, FLG, KDF1, KRT36, ASAH1, PPHLN1, FGF2, KCNQ1, SCRIB, KRT6C, LHFPL5, HEY2, KRT80, SAV1, STK4, MAFG, IL17A, NUMA1, KLK5, LCE7A, ATOH1, LCE6A, HES5, IL20, RBPJ, MYCL, KRT74, FA2H, IFT74, ZFP36L1, SHARPIN, LCE2C, TPRN, PPL, WHRN, SPRR2E, SRSF6, SPRR4, ACER1, LIPN, NHERF1, KRT16, LCE3E, SPRR2B, HRNR, GRHL1, KRT4, PITX2, PPP3CA, SPRR1A, LCE1D, BCL11B, MYO6, KRT84, MACROH2A2, TXNIP, TGM3, LCE2B, EPHA2, ZFP36, WNT16, GRHL2, PRKCH, FLNB, BMP4, SLC4A7, CYP27B1, CDH3, MACROH2A1, KRT77, GRXCR1, MAP2K1, SCEL, FGF20, KRT1, FOXN1, KRTAP6-1, TMEM132E, KRT78, PAFAH1B1, PIP5K1A, KRT71, SLC39A2, LCE1B, EREG, SULT2B1, PTCH2, PTCH1, CYP26B1, PLEC, USH2A, PLS1, KRT5, LCE2D, SGPP1, ERRFI1, SPRR3, TGM1, INTU, GATA6, TRIM16, SLITRK6, LCE1A, CDKN1A, ERCC2, REG3G, SFRP4, ESRP1, CDSN, SLC44A4, ABCA12, ADAM9, FOXC1, LIPM, LIPK, CD109, IL1A, CERS3, KRT6A, POU4F3, HDAC2, LCE2A, LCE4A, USH1C, LCE1F, OVOL1, CLRN1, DNASE1L2, KRT73, ERCC3, NOTCH1, LCE3C, POU3F1, S100A7, KLF7, LCE5A, TECTA, CDH23, HDAC1, SPRR2F, CASP3, NCOA3, GDF3, KRT6B, SFN, JAG1, OVOL2, CTNNB1, DSG4, KRT10, EXTL3, CFLAR, POU2F3, OVOL3, DSP, MSX2, FOXI3, KEAP1, JAG2, SOD1, DLL1, KRT85, KAZN, TCHH, PDZD7, MYO7A, SPRR2G, EZH2, ROCK2, KRT76, NFKBIZ, EXPH5, IRF6, FOSL2, KRT3, ANXA1, ANKRD24, TMC1, LCE1C, KRT81, KLF4, LATS1, OPN3, KRT82, UGCG, GRXCR2, MAFF, KRT7, ALOX15B, AKR1C3, KRT72, CLIC4, KRTAP6-3, ROCK1, KRT75, CNFN, HES1, KRT2, TMEM79, STRC, LATS2, REG3A, KRT86, AQP3, IVL, HOXA7, MAFB, KRT83, NME2, PAX6, YAP1, KRTAP6-2, BCR, SEC24B, LCE1E, TSG101, GLI1, CSTA, MCOLN3, MED1, PALLD, KRT14, DLX3, TP63, ST14, KRT79, EVPL, LCE3D, LCE3A, ETV4, GSDME, SPRR1B, TRIOBP, LCE3B, CLRN2, WDPCP, LORICRIN, SPRR2D, KRT17, WNT5A, PLAAT4, VDR, CASP14, SPINK5

Column: iovs-65-11-43_s004.xlsx-Sheet1-Unnamed_4
Genes (33): DAG1, FBLN2, ITGA2, ITGAV, ITGB1, OLFML2B, ADAM9, SPP1, SLIT2, AGRN, RPSA, ITGA7, TGFBI, SMOC2, LGALS3, BGN, PLEKHA2, GPC1, LYPD3, CCN1, SMOC1, SPARCL1, VEGFA, TINAGL1, THBS1, COL11A1, NID1, CD248, PXDN, THSD1, ADAMTS5, ACHE, SSC5D

Column: iovs-65-11-43_s004.xlsx-Sheet1-Unnamed_5
Genes (320): PIKFYVE, ADCY2, RELA, PTPN11, IGF2, IFNA17, TCL1B, PDK1, PPP2CA, KRAS, RPS6KA1, PIK3CG, MAPK1, SOS2, OSMR, IKBKB, CXCR4, NRAS, NTF4, MAP2K1, RPS6, PDGFB, SOS1, PRKAA1, IFNAR2, GRB2, RAF1, IFNA1, PIK3R1, IGF1, ATF1, GNB1, HRAS, IFNB1, PIK3R3, GNG11, IL2RB, IL6, UBE2D3, VAV3, PCK2, THBS1, STAT2, TRAF2, ITGB7, IFNA10, GNG4, IFNA7, ACACA, GYS2, GHR, GSK3B, IFNA21, AKT1, PPP1CA, G6PC1, MAPK10, ITGA11, TRIB3, IFNA6, LPAR1, EGFR, DDIT3, ITPR2, ITGB4, LPAR3, TNFRSF1A, JAK2, SMAD2, FGF6, GNA14, IFNA14, RPS6KB1, SGK1, TSC2, RIPK1, FASLG, ITGA6, GH2, GRK2, MAP2K6, PPP2R3C, GNG8, TNN, NCK1, KIT, FOXO3, ITGB1, MCL1, GNB4, TNC, IFNA13, PRKCB, ITGA2B, RPTOR, CAB39L, RPS6KA3, RBL2, MDM2, IL2RG, NFKB1, GNB5, YWHAB, FLT3, CLTC, PTEN, NOD1, GYS1, PPP2R3A, CDKN1B, G6PC3, RPS6KB2, AKT1S1, LAMB2, IFNA8, ITGA5, MYD88, LPAR4, GNG7, IL4, PAK4, IL7R, FGF17, INS, THEM4, JAK1, ITGA4, PITX2, VEGFB, HSP90B1, ITGA9, PDPK1, ITGB5, PPP2R2D, PPP2R1B, RIT1, LAMB3, MAP3K7, PPP2R5E, PPP2R5A, SFN, PPP2CB, CDKN1A, ITGA8, GNG2, TBK1, TLR2, PIK3CA, DUSP3, ITGA1, ARPC3, NTF3, TEK, INSR, PKN1, LAMA4, LPAR5, SLC2A1, ITGA3, TNXB, TSC1, PLCB1, RAC1, LAMC1, FGF22, PGF, IL7, PIK3CD, IFNA4, KDR, MTOR, IL4R, KITLG, STK11, PRKCA, FLT1, LPAR2, FN1, DAPP1, CALR, PRKAR2A, GNB3, PPP2R1A, FLT3LG, PTK2, CDK2, MAP2K3, TGFA, MET, GNB2, NFKBIB, HGF, ITGB3, LCK, ECSIT, NGFR, MAPK9, IFNA2, PPP2R5B, GNG10, LAMC3, IGF1R, GH1, PPP2R5D, MKNK1, CSNK2B, IFNAR1, GNG5, IRS1, PRKAG1, RALB, PPP2R2B, ARF1, IL2, SGK3, PFN1, MAPK8, VWF, ACTR3, TCL1A, PRLR, LAMA3, NTRK1, LAMB1, CFL1, NTRK2, IL3RA, RELN, LAMA2, UBE2N, NOS3, MYC, ITGA7, TNR, SQSTM1, ITGA10, PPP2R3B, IL2RA, PIK3R2, TIAM1, VEGFD, THBS3, HSP90AA1, PDGFA, FGFR4, IFNA16, G6PC2, LPAR6, THBS2, PPP2R5C, MAPKAP1, HSP90AB1, ARHGDIA, PIK3R5, PKN3, VEGFA, MYB, PLA2G12A, MAP2K2, SYK, PDGFD, PHLPP1, GNG13, CAMK4, VEGFC, RHEB, IFNA5, TP53, LAMB4, MKNK2, ITGB8, GNG12, SGK2, EIF4E, PRKAA2, AP2M1, IKBKG, MAPK3, ITGAV, IL3, E2F1, SPP1, LAMA5, MLST8, CAB39, PPP2R2A, PIK3CB, VTN, ITGA2, GNG3, PRL, GNGT2, PIK3R6, JAK3, IBSP, CDK4, FLT4, SLA, THBS4, LAMA1, LAMC2, OSM, ACTR2, ITGB6, PLCG1, IRAK4, NGF, PDGFRB, PIK3AP1, PDGFRA, CDK1, IL6R, PKN2, TLR4, PCK1, GNGT1, PIN1, PHLPP2, PDGFC, PPP2R2C

Column: iovs-65-11-43_s004.xlsx-Sheet1-Unnamed_6
Genes (46): YAP1, EPPK1, PTCH1, KDF1, FGF10, ZEB1, CRNN, CASK, CD109, SNAI2, TGM1, ZFP36L1, OVOL2, FGFR2, IFT57, MDK, IRF6, BCL11B, GPR15LG, IFT80, TP63, LRG1, PRKD1, OVOL1, IFT74, SRSF6, SFN, MED1, INTU, CDH3, KLF9, ZFP36, REG3A, REG3G, PTPRK, EFNB2, EPB41L4B, IFT52, STXBP4, FGF7, AREG, SLURP1, IFT172, VDR, HAS2, NOTCH2

Column: iovs-65-11-43_s004.xlsx-Sheet1-Unnamed_7
Genes (129): KRT40, ST14, KRT31, TGM1, KLK5, KRT8, KRT5, LCE3C, LCE2A, PERP, KRT75, KRT79, KLK14, KRT32, LCE2D, KRT82, KRT83, CDSN, KRT74, KRT77, LIPJ, KRT18, KRT34, KLK8, LCE1D, LCE3E, KRT10, KRT4, SPINK9, KRT33B, LCE1B, SPRR2F, LCE6A, FURIN, LIPM, KRT80, DSG3, SPRR2B, LCE2B, KRT36, KRT6B, LELP1, KRT73, LCE5A, KRT25, KLK12, KRT85, KRT86, KRT17, RPTN, SPRR1B, LCE3A, FLG, KRT72, KRT38, DSC1, CSTA, SPINK6, SPRR2E, PRSS8, KRT16, SPRR1A, LCE1F, KRT39, LIPN, KRT23, KRT28, KAZN, LCE4A, PKP2, LCE3D, KRT1, KLK13, LCE1C, KRT15, PKP1, PPL, DSG2, LIPK, DSG1, KRT2, DSP, CELA2A, SPINK5, KRT7, KRT26, KRT6C, KRT71, KRT84, SPRR2A, DSC2, KRT6A, TCHH, KRT76, LCE1A, KRT20, KRT33A, EVPL, KRT37, PKP3, KRT3, SPRR2D, DSC3, KRT35, KRT19, KRT78, SPRR2G, CAPN1, CAPNS1, SPRR3, LCE1E, KRT81, JUP, DSG4, KRT27, CASP14, LCE2C, LORICRIN, LCE3B, KRT14, PCSK6, PI3, TGM5, KRT12, KRT9, KRT24, KRT13, IVL, PKP4

Column: iovs-65-11-43_s004.xlsx-Sheet1-Unnamed_8
Genes (117): INCENP, CDCA8, DLGAP5, HOXA13, DUSP1, INSR, DRD3, BUB1B, BUB3, L3MBTL1, USP44, PCID2, APC, INS, FBXW5, CENPF, NSMCE2, BUB1, TOM1L1, PRMT5, MKI67, BMP4, RAD21, EGF, AURKB, XRCC3, PDGFB, ANAPC7, FGF8, CUL3, ATM, PDXP, PIN1, ANAPC15, RB1, AURKA, ESPL1, ZWINT, IGF2, KLHL22, SPDL1, AURKAIP1, OBSL1, ANAPC5, TNF, CCDC8, EDN3, UBE2C, MAD2L2, NME6, SMPD3, MAD2L1BP, BTC, PHIP, RGCC, SPHK1, KNTC1, ANAPC11, KIF20B, CDCA2, EDN1, SPC24, CDC42, EREG, TTK, TGFA, EPGN, DYNC1LI1, TOM1L2, CCNB1, MAD2L1, CDC23, SH2B1, DMRT1, PDGFRB, IL1A, LRP5, TEX14, GEN1, TPR, FBXO43, ZWILCH, CD28, LCMT1, IK, SPC25, NUSAP1, CDC20, PLK1, NUP62, HASPIN, CUL9, CAV2, ZNF207, MTBP, CUL7, PSMG2, BMP7, NDC80, BORA, ZW10, FBXO5, CHEK1, CDK5RAP2, PKMYT1, CDC16, NEK2, IL1B, BIRC5, MAD1L1, CDC25C, TRIP13, DAPK3, RCC1, NUF2, PRAP1, IGF1

Column: iovs-65-11-43_s004.xlsx-Sheet1-Unnamed_9
Genes (196): GANAB, PRPSAP1, ERCC5, MRPS31, ESF1, MPDU1, RSRC2, TARS2, LAS1L, NOP58, DTYMK, FASTKD4, MRPL34, RNF138, PTPN2, YWHAB, UMPS, BYSL, MTERF3, RCN1, DNAJB6, GCLM, ACADM, PIGX, ANKRD17, SOCS2, F2R, CTBP2, FKBP9, GARS1, KIF2A, RAD23B, EIF4EBP1, ARIH1, RCL1, RPUSD4, TBC1D15, SEC23IP, SMAD1, USP10, FASTKD5, PLS3, ABCB1, GFER, TGIF2-RAB5IF, ELOVL6, LAPTM4A, STXBP3, MRPL45, MRPL17, RYK, CDKN1A, SUCLG2, RIDA, RRN3, FKBP11, STAM, KCNAB3, ITGA6, FHL1, GHR, CDK2AP1, YAP1, MAP4K3, IARS1, MED23, XPO1, ZZZ3, ZNF213, MRPS2, GCAT, ZC3H14, LRRC58, PLA2G6, ADAM9, FYRD1, PAFAH2, JAGN1, SMARCAD1, TJP1, ZNF644, SLC38A2, ZNF101, GLO1, PPP2R1B, LSG1, GRWD1, ACAT2, ARCN1, COPS7A, FBXO38, BPNT2, RAB18, RPL22, UPP1, LIMA1, PSMD12, SRSF3, PCF11, RSL1D1, SLC4A7, SH3D19, GAB1, CPXM1, KANK3, LSM2, NUP35, URI1, TCEAL9, SNRPC, MPHOSPH10, CENPC, ZMAT3, USP9X, FBXO8, CTTN, RNF145, TXNDC9, SMAD2, SLC7A6, DCTPP1, CHD1, XPOT, YES1, RABGGTB, SEC23A, COPS4, SNX12, PKD2, BLZF1, LAPTM4B, EIF4G2, ITGB1, GCSH, RNF4, CWC22, PSMD11, MDFIC, ELP2, LIG3, BACH1, EIF3J, KRAS, GNB1, FCF1, PPP1R2, WDR55, ZMYM4, ALDH7A1, SAPCD1, NOPCHAP1, MRPS10, RASA1, RARS2, PPIC, UBE2T, UTP4, PHTF2, COPRS, WDR43, MDFI, GNL2, DICER1, NDUFAF4, DPH5, YWHAH, RIMOC1, MARCHF7, TGS1, TXNRD1, UTP20, ZNF281, TEAD2, NIFK, ZCCHC10, CRTAP, CCND1, RPP14, MTMR10, PDCD2, PPA1, PRPF6, TOM1L1, ZNF639, GAS2, IARS2, TMEM183A, ROCK2, GSTA1, XRCC5, SRSF6, PEX7, RNFT1, EPRS1, TRIP6, ZFX

Column: iovs-65-11-43_s005.xlsx-Sheet1-gene
Genes (374): CAVIN1, MSN, HLA-DPA1, RPL5, CAMP, MGARP, TPM1, GCA, FN1, JAM2, LUM, COTL1, DSG1, IGFBP2, S100A4, ID2, KRT23, STC1, SOD2, S100A8, ISG15, GNLY, MMP1, TNFAIP3, SERPINA1, IFITM1, PLAAT2, TYROBP, CD68, RPS4X, RAMP2, SCARA3, CTSK, SEC63, WNT7A, CSRP2, RPS6, UACA, GMFG, NFKBIA, MEIS2, NTRK2, PENK, SERPINB2, C1QB, RIPOR2, GSTA3, IL1B, PMEL, AQP5, CD53, ALDH1A3, ID3, RGS2, SORL1, STK35, CXCR4, MSLN, AP1S2, SERPINA3, CD52, LOX, GPNMB, FAP, MOXD1, PLEK, CYP26A1, RPLP1, SLURP1, CD69, FTL, PLP1, TAGLN, VIM, SYNE1, CORO1A, CD3D, FGL2, CYTL1, PMP22, TUBA1C, CPVL, CRIM1, ITGA5, PTGDS, FTH1, SDC1, RNASET2, IGFBP3, LGALSL, PIK3R1, CD3G, COL1A2, DHRS9, SLC7A8, CLEC3B, ASS1, ANGPTL7, LY6D, IGFBP7, RASSF6, SERPINF1, FNDC3B, COL1A1, PTPRC, SPTBN1, EMP3, PLBD1, FSTL1, TP53I3, SERPINH1, RPL32, ERICH5, MT3, AIF1, SLC2A1, FXYD5, CD8A, KLK11, CSTB, ENG, CAVIN2, PTGS2, CLDN1, KRT24, FBN1, ITGA2, CLIC4, IVNS1ABP, PLAU, SLC60A1, PCOLCE, RGS16, GLIPR2, PI3, DPYSL3, KRT12, S100A16, WFDC2, ADIRF, SLC6A14, TNFRSF1B, ITGA6, FABP7, TXNIP, TYRP1, MNDA, PRRX1, NQO1, SERPINE1, C1QA, PIP, MMP3, ITM2C, CD74, GIMAP7, SPARCL1, VCAN, NUCLEOLIN, CTSV, CD93, LMO7, RIDA, TIMP1, FCGR2B, WNT3, SOX18, IL1RAP, CTSZ, ADAMTS9, FAM3D, LAMC2, RARRES2, CSF3R, LTBP4, KRT19, PRDX5, TNNT3, HLA-DRA, DSC2, F3, HLA-DRB5, BCL2A1, GSTM5, ITGB1, RASIP1, TGFBI, COL12A1, LSP1, TINAGL1, TSC22D1, CREM, AKAP12, CXCL8, LYZ, NKG7, PLK2, SERPINE2, MUC1, TYR, PCK1, PODXL, FCER1G, MGLL, LAT, SLC20A1, DSC3, KRT13, COL3A1, CSF2RB, FLT1, DST, APOLD1, PECAM1, GZMB, UPK1B, TCF4, NIBAN1, CPXM2, CSF1R, HSP90B1, CPEB4, MYH14, NCOR2, AGR2, CDH5, ITGBL1, LYPD2, LAPTM5, CD83, SRGN, RND3, CD27, DCT, TKT, MMP10, CTSB, RHOV, ANXA1, TRIM36, APOE, BGN, MLANA, LAMA3, MITF, SLC39A6, TFPI, TMEM45A, CLEC2D, TGM2, CSTA, GASK1B, COL17A1, CD14, MMP9, RAC2, KRT4, TNFRSF6B, ETS1, SMAP2, XDH, DCN, RNF149, ADAMTS4, PTN, SERPINB1, TLR4, COL6A2, COXFA4L2, ACKR1, ATP10B, EMP2, LY6G6C, SPINK5, CCN2, EGFL7, CP, ADH1B, CTSW, THBS4, STK17B, KRT15, AREG, GLUL, DSP, CXCL14, MGP, CRYBG1, CCL5, RGS1, SPARC, CYP26B1, KRT14, LYNX1-SLURP2, FLNA, PALM2AKAP2, AGPAT2, CALD1, FOS, CLEC4E, SLC12A7, SLC2A14, CAMK2N1, CXCL6, IGFBP5, ASPH, MAL, CD48, ENO1, CFD, DAPL1, ALDH1A1, COL5A2, S100A9, CA12, OLFML3, CLDN7, GPHA2, CD7, SELL, LYPD3, SLC25A37, VIT, IFI30, ZFP36L2, FGFR2, HSP90AB1, LCP1, SERPING1, HOPX, EMCN, S100A2, LTB, TIMP3, ESAM, PLVAP, BCAM, KRT3, KERA, CST7, KRT16, CYSTM1, CXCL17, C1QC, IL2RB, NSA2, POSTN, CLU, TNS4, IGFBP6, PTMA, IGFBP4, VWF, GNG11, ARHGDIB, MUC20, APP, GPX2, CLEC4A, PERP, LITAF, CTHRC1, SNCG, ALDH3A1, DSG3, EPAS1, APOD, TGFB1, KRT8, AQP3, SDC2, APOBEC3A, GBP1, ITM2A
